Paper: PMC3236034
Gene lists read by software from the paper's tables and supplementary files (Rummagene). Names were converted to human gene symbols, whatever the organism studied; row order is not kept.

Column: v1.xml-Table_II-Unnamed_1; v1.xml-Table_III-Unnamed_1
Genes (7): TMEM196, PDE7B, GNAI1, GNAQ, HSPA4, DIO1, GNAS
